Source: Rummagene, which extracts columns of genes from supplementary tables. Genes are given as human symbols even where the study used another organism, and not in the table's order.

Genes (19): METTL3 ID1 YTHDC1 YTHDC2 RBM15 YTHDF1 RBMX RBM15B IGFBP3 LRPPRC HNRNPC IGFBP2 YTHDF3 YTHDF2 FMR1 ALKBH5 IGFBP1 WTAP FTO
Column: aging-16-205341-s002.xlsx-aging-23-017057-s002-Supplementary_Table_1_The_RNA_expression_of_18_m6A_regulators

Genes (7): IGFBP2 IGFBP3 SUSD2 CLIC5 LACTB2 BATF2 CYB5B
Column: aging-16-205341-s003.xlsx-aging-23-017057-s003-Supplementary_Table_2_The_RNA_expression_of_7_intersect_DEGs_from_different_m6Aclusters

Paper: PMC10817395
